Paper: PMC8032137
Source: Rummagene, which extracts columns of genes from supplementary tables. Genes are given as human symbols even where the study used another organism, and not in the table's order.

Column: CTM2-11-e361-s007.xlsx-Sorted_alphabetically-Unnamed_3
Caption: SUPPORTING INFORMATION  Click here for additional data file
Genes (83): CD14 APOM CASP14 S100A8 HLA-B SERPINB3 PCYOX1 AMY1A ALB PLA2G7 TGM3 VTN APOA1 IHH LTF APOA5 HPR SERPINA1 C4BPA PRR4 APOL1 CTSD DSP DCD HBB APOC1 AHSG PRSS3 C3 LPA MLXIPL APOE C9 CETP CFHR4 PON1 CELA3B CELA2A LPL APOH CLU S100A9 DSG1 SAA1 F2 APOC4 BPIFB1 ANTXR2 CAMP MYH2 APOC2 SCGB1D2 FGG HRG APOD CELA3A PIP PLTP PROS1 GC SAA4 ITIH4 LCAT APOB APOA4 APOC3 FGA CES1 APOF AGT AMBP C4B LBP PRF1 ACTB HBA1 HBD GFAP A1BG LDLR C4A MYH1 TFPI

Column: CTM2-11-e361-s005.docx-2-Table_S4_Proteins_identified_in_human_serum_three_lipoproteins_by_label-free_proteomics_and_validated_by_PRM_targeted_proteomics_2
Caption: response, organismal injury and abnormalities, cardiovascular disease as reported, 6 as shown in Figure **S1**  SUPPORTING INFORMATION  Click here for additional data file
Genes (125): ITIH2 FLNA CFHR4 AGT PPIA SFTPB APOF TTR ORM1 JCHAIN PON1 BASP1 CLU ALB LCAT CST3 UBB HP TXN PLTP APOL1 APOE KRT10 KRT33B SYNE1 AMBP C3 PDLIM1 APOA2 COL1A1 PCYOX1 TF SH3BGRL3 CD5L APOC2 TLN1 HPX CCDC40 RBP4 APOM APOA4 ANG FGA TPM4 VTN C4BPA HBB APOB MTPN SAA2 TGOLN2 PFN1 KRT2 GSN POTEI IGFBP3 SERPINC1 FBLN1 KRT83 SERPINF1 KRT1 SERPINA3 A2M PLG DEFA1 SERPINF2 APOC3 SERPIND1 C1orf56 ACTB ARHGDIB APOC1 TAGLN2 B2M CHGA APOA1 PPBP AHNAK A1BG LDLR THBS1 HBA2 SERPINA1 APOD AHSG IGFBP2 C9 CAMP APOH PLA2G7 C4B FN1 CFB CFD ORM2 OTOF CFL1 PARK7 HPR APOA5 CETP F2 KRT9 APOC4 UBTF CRP LRG1 RNASE4 SAA1 CSRP1 SAA2-SAA4 PF4 GPX3 NAPRT IGFBP4 SERPING1 FERMT3 LBP PON3 AZGP1 CNN2 ITIH4 LPA F5 KNG1

Column: CTM2-11-e361-s005.docx-3-Differential_Proteins
Caption: response, organismal injury and abnormalities, cardiovascular disease as reported, 6 as shown in Figure **S1**  SUPPORTING INFORMATION  Click here for additional data file
Genes (27): CFB GPX3 APOA1 ORM1 SERPINF2 LCAT APOC3 CFD HP SAA1 SERPING1 KNG1 PCYOX1 VTN HPX APOC1 A2M PPBP APOA2 PLTP APOE APOB PON1 APOA4 APOM C3 FGA

Column: CTM2-11-e361-s006.xlsx-Sorted_alphabetically-Unnamed_3
Caption: SUPPORTING INFORMATION  Click here for additional data file
Genes (194): C1QB THBS1 SERPINF2 TUBB1 CRP CA6 TUBB4B FGB DSC1 EGFR C9 AMY1A CD248 SERPINA3 LCP1 CETP FCN3 KLKB1 KRT9 PLG LUM BPIFB1 JCHAIN ITIH1 A2M GP1BB MORC3 APOA2 C3 SERPINF1 C4B ITIH2 ALB C4A ITGB3 BPNT2 HABP2 HBB C8B KNG1 SERPINA5 F12 C1S CFB JUP APOE ORM1 ANPEP PLTP APOB SERPINA1 FGG APOL1 NOTCH1 ACTN4 CLEC3B LPA APOA1 PON3 TF LBP TFPI SERPIND1 KRT10 F2 SLC2A3 TTR HRNR SERPINA10 C4BPA HPR PROS1 C1QC ORM2 FLNA AGT PLEC HRG C2 LTBP2 ITGA2B CSF1 APOF DOCK9 APOA5 YWHAZ ACTG1 INSM1 PFN1 TUBA1A GP9 HLA-A FGA SERPING1 SH2D1A AHSG GAS6 GSN CLU TPM4 PAFAH1B1 APOC3 CFH PSG1 FERMT3 CLEC3A CSK APOD APOC4 AFM IGK IGFBP1 SOAT1 FBLN1 ANTXR1 IGLL5 H2AC11 ECM1 PSAP RYR3 APOA4 RBP4 PSMD2 ITGB1 SIGLEC5 LPL C5 ITIH3 C1orf56 DNAH2 APOC2 HPX PCYOX1 AZGP1 VTN LCAT AMBP CFI FN1 APOC1 DSP B2M F5 CPB2 C1R HP SERPINC1 STOM PGLYRP2 APOH MYH9 SAR1A GFI1 SAA4 LTF KRT2 ITGA2 SERPINA7 PTGDS CP POU5F2 CPN1 KRT6A LMAN2 OGA ITIH4 HBA1 TTN LGALS7 SYNE2 MMRN2 APCS APOO KRT1 CIZ1 RYR2 CAMP DCD LTBP1 IDH3A PPBP SHH PON1 C8G C8A LRG1 A1BG APOM TLN1 APMAP CD5 SERPINA4 ANTXR2 GPLD1

Column: CTM2-11-e361-s004.xlsx-Sorted_alphabetically-Unnamed_3
Caption: SUPPORTING INFORMATION  Click here for additional data file
Genes (60): APOD C4A APOL1 PRSS3 SAA4 PPBP STAC AZGP1 LCAT S100A8 ITIH4 APOA1 HBA1 APOC2 SELENOP HPR CFHR3 MAN1A1 APOC3 CFD PLA2G7 APOM CA1 APOF FGG KDM1A CST3 CLU TFPI APOA2 APOA4 HP AHSG APOB PCYOX1 F2 SELL APOC1 DCD APOH PON1 C4B VTN C3 SERPINA1 TTR S100A9 APOC4 APOE LPA ORM1 ALB A1BG TF PAFAH1B1 B2M AGT PFN1 FGA CAMP
